Paper: PMC6272084
Source: Rummagene, which extracts columns of genes from supplementary tables. Genes are given as human symbols even where the study used another organism, and not in the table's order.

Column: CAS-109-3902-s006.xlsx-final_244_final-Unnamed_3
Caption: Click here for additional data file
Genes (163): TSEN34, INTS13, CORO2A, RPS23, MRPL35, ZNF160, AGT, ITPKA, NQO2, CPEB4, ATL2, WDR74, REEP1, RPL37A, IRF5, LRRC57, AZIN1, KRT86, IFT56, CLASP1, OMA1, MYBPC2, SLC35B4, FAM216A, RNF213, WDR25, HLA-C, BET1, INPP5E, RRN3, NDUFS2, MED4, POLR2J, CEP192, TCFL5, SLC44A2, VAV2, C1GALT1, SIPA1L2, UCP2, TPCN2, RANBP1, SMDT1, SLCO3A1, YBEY, TRIM31, ZNF211, PDCD4, TOR3A, MAU2, ERCC8, CYP4V2, SLC16A11, TOR1B, OAS1, SLC6A16, KANK3, FDFT1, COQ5, RPUSD4, PLD3, TIMM10, DUSP18, NIPSNAP3A, HLA-F, RYR1, PDE9A, SERPINE2, FECH, NDUFA12, FBXO27, BCR, VASH1, FCGBP, HLA-DRB5, CTNNA1, AKAP10, SPATA20, SNX11, CD36, NHSL3, HOXB4, ACP2, FAM53A, EVI2A, ECHDC3, BAG5, CX3CL1, SVBP, MRPL43, VTI1B, DRG2, HDHD2, ZNF213, MS4A6A, RPL36AL, DAB2, TPM2, LRFN3, DCAF4, HOOK2, ZDHHC14, NUDT2, IPO7, BRWD1, CAPN12, CHSY1, YIPF5, EIF2AK1, GCN1, ITPR3, DAP, DEPP1, SRCAP, DDX59, C19orf12, NDUFS5, AHI1, HEMK1, RBM18, S100A13, ARL14EP, CD80, BCL2L13, SUPT3H, PAQR8, BMPR2, ZC3H6, POLR1A, ATP13A2, ATXN10, FRMD3, ACTA2, RND1, C1orf115, EHD4, SLC1A4, FGD2, DCPS, XRCC1, AGMAT, NSFL1C, PAM, MAP1S, IFIT5, NAV1, RARA, SLC2A8, FZR1, ANAPC4, SLC35A5, NFXL1, TRA2B, LIN7C, ZSCAN31, LITAF, MACO1, TRAF3IP2, APOC2, RABEPK, ACOX3, CCHCR1, COG1
